Gene lists read by software from the paper's tables and supplementary files (Rummagene). Names were converted to human gene symbols, whatever the organism studied; row order is not kept.

Genes (18): CIITA, EGR2, HIVEP2, HSF1, IRF1, MYC, MYCN, NFATC1, NFATC2, NFKB1, PLAG1, RELA, SMAD3, STAT1, TF, USF1, USF2, WT1
Column: Table_2.XLSX-Table_S5-Supplementary_Table_5_TFs_related_to_OC
Caption: Click here for additional data file

Genes (10): ARG1, CD163, CD274, CD47, HAVCR2, ICOS, IL10, LAG3, MRC1, PDCD1LG2
Column: Table_2.XLSX-Table_S7-Supplementary_Table_7_Primers_of_genes_in_Real-time_PCR_analysis
Caption: Click here for additional data file

Paper: PMC8547616
